Source: Rummagene, which extracts columns of genes from supplementary tables. Genes are given as human symbols even where the study used another organism, and not in the table's order.

Genes (25): ABCB7, ARID1B, ASIC2, CHIT1, FBXO6, GAREM1, GDA, HCK, IL6ST, KRT7, KRT77, LHX9, NT5C1A, PCDHA10, RABGEF1, RBM18, TARBP1, TBC1D9, TMEM259, TNK1, ZFYVE19, ZNF100, ZNF354C, ZNF429, ZNF680
Column: Supplementary_Data.pdf-0-Unnamed_2

Genes (25): ALDH1A1, ART3, ASAH2, BRMS1L, BTK, C4orf50, CDKL1, CDYL2, CFAP20, DNAJC9, DYNC2I2, ELOVL7, GABPB2, GARIN3, GSTT2B, KLKB1, MAP3K5, PARD6G, PNPLA7, RBMXL3, RNF135, RPS6KA3, SANBR, SERPINF1, SPA17
Column: Supplementary_Data.pdf-1-DLGAP2

Genes (28): AP5M1, ATP6V0D2, C10orf67, C1orf141, CHN1, CLEC2A, CPNE5, CYP2B6, ETV4, FBXO31, FOXO6, KRT3, MANBA, RUNX1T1, SBNO1, SCEL, SERTAD2, SIRAL2, SPMAP2, STAC2, TAOK1, TESK1, TRPT1, TTC8, UMOD, USP19, ZNF10, ZNF33A
Column: Supplementary_Data.pdf-2-Unnamed_2

Genes (25): ATP2A3, CLHC1, CMTM6, CXXC1, DEFB126, DHRS13, DNAJC17, DNAJC6, ESPNL, EVL, FAM227B, FRMD8, GFAP, HACE1, HNRNPH2, KANK4, MED12, MTFR2, PLA2G4A, RPS6KA2, RRP8, SCAP, TAAR9, TSC1, TSN
Column: Supplementary_Data.pdf-3-ARMCX1

Genes (26): AIP, APC2, C9orf78, DAPP1, DARS2, DRC1, EMILIN1, FAM20A, FBXW11, GEN1, IFTAP, IL36R, IL3RA, LDAH, LRRC66, MNT, PRAME, PRMT2IP, PRMT9, SAPCD2, STX8, TMC7, TMPRSS2, UBQLN1, ZFYVE16, ZSCAN21
Column: Supplementary_Data.pdf-4-KSR2

Genes (27): ABI3BP, ANGPT4, ANKRD16, CCDC71, DDT, DYRK2, ECM2, FCRL2, FOXG1, FUT7, GDF6, KANSL3, MMEL1, MRPL46, NELFB, OTULIN, PLCD3, RMND5A, RO60, SGSM1, SIGLEC10, SLCO1B3, SNTN, TNIP3, TOE1, TWNK, ZBTB34
Column: Supplementary_Data.pdf-5-LGALS8

Genes (29): ARHGAP28, BBOF1, C17orf78, CCDC80, CCND1, CHD1L, DEGS1, FAM227A, GALNT13, GPS2, GRIFIN, GTF3C2, IGFBP7, ILDR2, INTS12, ITK, KLHL9, LAMTOR1, MAPRE2, PCDHB10, PI4K2A, PLIN1, POLR2B, SLC5A9, SUN1, TGM2, TIPRL, TMEM217, ZNF546
Column: Supplementary_Data.pdf-6-Unnamed_2

Genes (25): ADAMTS2, CALR3, CRYZL1, ELAC1, EXTL3, GCLC, GNRH1, GUCY1A2, IQCF3, MAN2B2, MYH8, NKAP, NOPCHAP1, NPC1, PFKFB4, PRAMEF20, RNF13, SAMM50, SHB, SHISA9, SPIRE1, TTC22, USF1, ZNF569, ZNRF3
Column: Supplementary_Data.pdf-7-Unnamed_2

Genes (24): ACOX1, ADAM10, ADRB2, BPI, CBX2, CHST12, CPQ, DOK4, GRIA3, HORMAD1, ITGB1BP2, MAB21L1, MCEMP1, MDM2, NDUFAF6, PAXBP1, PPOX, PROC, RP1L1, SCX, TPTE, ZFP2, ZNF136, ZNF618
Column: Supplementary_Data.pdf-8-MEI1

Genes (24): AFG2B, ANKRD23, CCDC97, CD300LD, CFAP70, CILK1, COL9A1, CSRP2, EFCAB10, ERMP1, GUF1, LAIR1, MESD, NCAPH2, PCDHB14, RFC5, SERPINB2, SFRP4, SRSF12, SYT14, TFG, TNFAIP2, TNFRSF10C, VWC2
Column: Supplementary_Data.pdf-9-SRSF5

Genes (24): ACAP3, ADAM17, APBB1IP, ASMTL, CAMK2A, CER1, CETN2, CORO2B, CSAD, DNAAF19, FGF8, GPR83, INF2, MCM8, MRC2, MYLK2, OR51F2, PABPC3, PCDHA2, PPT1, SIGLEC12, STK11IP, SYT12, ZNF329
Column: Supplementary_Data.pdf-10-Unnamed_2

Genes (21): ADAMTS4, ARHGEF5, BACH2, C1orf35, CORO6, ENTPD2, ENTR1, GALNT7, IKBKE, MTTP, NET1, PREB, PRRC1, RUSC1, STAU2, TEKT5, TIA1, TRAPPC14, TRAPPC9, TSLIG3B, TTC17
Column: Supplementary_Data.pdf-11-Unnamed_2

Genes (19): ANKRD52, ARHGEF37, ATP8B2, CD93, CR1, GABBR2, GALNT6, KRT17, MYBL2, NCF4, PLEKHG4, PTCD1, SENP2, SNRPN, TIAM2, TOGARAM1, ZFR2, ZNF844, ZYG11A
Column: Supplementary_Data.pdf-12-Unnamed_2

Genes (18): AGR2, ARHGAP20, ARID2, ARL4D, CCDC185, CD40LG, HCFC2, ITPA, KLK3, MBOAT4, NAF1, NALCN, NPB, PCF11, PLXNA1, RBM5, TRMT1, XTBD1
Column: Supplementary_Data.pdf-13-NUP85

Genes (21): BEST4, CFHR5, CNTROB, KDM8, MINDY1, MRPL58, NR4A1, PFDN1, PLS1, PPP6R3, RIDA, RNF4, SCUBE3, SKOR2, SLC9A2, SNAPC2, SULT2B1, SYCE2, TRDMT1, UBE4A, VKORC1L1
Column: Supplementary_Data.pdf-14-TP53TG5

Genes (19): AKAP5, BRD3, C2, CCDC59, EPHX3, ETFBKMT, GPCPD1, GPR19, IGFBPL1, MAEL, MED1, MTMR3, PKD2L1, RAB3D, SH3GLB1, SPPL2B, TNFRSF8, XPO4, ZNF23
Column: Supplementary_Data.pdf-15-Unnamed_2

Genes (17): ACAD10, AGPAT4, AMBN, BDH1, CALHM2, DNAJB4, ELP2, FFAR4, KICS2, KRT15, NLRP5, PHF6, PPIH, PRLH, RPS6KB1, SLC6A13, YARS2
Column: Supplementary_Data.pdf-16-RNF168

Genes (19): ADGRG2, ARMC12, C8A, DMRT2, DPEP2, GLT1D1, KBTBD12, MAN2C1, MAST1, NEDD4L, OR4E1, PAX4, RFC3, SLC4A11, TAF7, TMEM14C, TOM1L1, WDR20, ZNF181
Column: Supplementary_Data.pdf-17-USP21

Genes (19): ACSBG2, APCDD1, CXorf49, ESRRA, FBXO11, FBXO15, FGD2, GAK, GOLGA1, GZF1, SERINC3, SORCS1, SPMAP1, UGT1A5, WDR86, WSB1, ZBTB18, ZDHHC4, ZFP90
Column: Supplementary_Data.pdf-18-Unnamed_2

Genes (17): AURKA, ENTPD6, KPNA3, MFAP1, MYOZ2, NR4A3, OR52E5, PRG4, PRPF4, SEC14L2, SEMA4G, SYNJ1, TAGAP, TRA2A, TXNIP, ZFP82, ZNF649
Column: Supplementary_Data.pdf-19-CPVL

Genes (18): ABCB5, CERKL, GAS2L2, HADHB, IL13RA2, MBD4, MBP, MMP13, MXD1, PAK4, PHYH, RIPPLY3, RRM2, SKIDA1, SPATA24, SPTY2D1, VWA5B2, ZNF3
Column: Supplementary_Data.pdf-20-MAB21L3

Genes (19): ACTL8, AGBL5, BAHD1, FERRY3, FJX1, GARIN2, GFPT2, IAPP, KMT5A, MST1R, PITPNC1, RAD54B, RC3H1, SCO1, TACR3, THAP11, ZC3H14, ZNF528, ZNF735
Column: Supplementary_Data.pdf-21-Unnamed_2

Genes (18): AMZ2, BPIFB2, CCDC187, CCT6B, DNAJB12, GCNA, HIC1, KCNS3, KLC3, LEO1, NDUFS7, PLCE1, POTED, PPP1R13L, RAB3IP, TBCEL, TRAF2, YY1AP1
Column: Supplementary_Data.pdf-22-DIP2C

Genes (19): ABCB9, DENR, GDPD4, INTS5, KCNH6, LRRC37B, MFHAS1, MLYCD, MRPS18C, MYORG, N4BP3, NTRK1, PLCD1, PRPF38B, PSMD9, SH3GL2, STIM1, ZBTB5, ZFP30
Column: Supplementary_Data.pdf-23-NADSYN1

Genes (19): ANKFY1, ASNSD1, BRDT, CCDC166, CCS, CFAP65, GRIN2C, MAB21L4, MCOLN1, MLF2, MPP3, OPN1MW3, PANO1, PMM2, SLC6A5, SPOPL, TCF7L1, TMEM229A, TTC21A
Column: Supplementary_Data.pdf-24-Unnamed_2

Genes (19): ABRAXAS1, C1orf185, C1orf56, CXADR, DCTN1, ENTPD7, ERG28, EXOSC8, FNDC7, GRK7, ITGA3, MSTN, MYSM1, PIK3R6, PSRC1, SNAPC1, SPDYA, TAP1, TRMT10A
Column: Supplementary_Data.pdf-25-Unnamed_2

Genes (19): ACOT11, ASPDH, BMPR1B, CCDC125, ESR1, FBXO17, FSTL5, HACD2, INTS3, ITGAX, NTAN1, OSBPL10, SPMIP9, STARD7, VIPR1, VPS18, VWA7, WNT5A, ZNF878
Column: Supplementary_Data.pdf-26-ADGRF2

Genes (19): ACY1, ADCY4, ARHGAP44, BCAT2, CAPN13, CORO1A, CSNK1D, EMC8, KLHL38, NEK10, OLIG3, PLCB3, PROCR, RIC1, STX4, TLR8, UNC5D, VPS51, ZSCAN5A
Column: Supplementary_Data.pdf-27-Unnamed_2

Genes (19): ADI1, COG5, DTHD1, GARIN5B, GPD1L, LUC7L3, MPHOSPH8, MRPS22, PHLPP2, PTPN22, RTP3, SLC27A6, SREBF2, TCEAL9, TLR3, TPRG1, VPS37A, XYLT2, ZNF114
Column: Supplementary_Data.pdf-28-THAP12

Genes (19): BPGM, BPNT2, CBLL2, CDC123, DCBLD2, FAAP24, FAM13C, FBXL14, FHL5, GBA2, INTS4, KIAA0319L, KYNU, NID2, SAMD15, SORBS2, TFB1M, TGM5, ZNF674
Column: Supplementary_Data.pdf-29-Unnamed_2

Genes (18): ABCC8, CNTN1, DIS3L, ENKD1, GABRQ, KCNH5, KRT33B, MLH3, MRPS26, NCKAP1L, PRPS2, RAB3GAP1, RCOR2, SH3BP2, TMEM232, ZBED3, ZNF579, ZNF865
Column: Supplementary_Data.pdf-30-Unnamed_2

Genes (17): ALK, CD244, CD28, CD47, CHTF8, CNNM2, COMMD5, DOT1L, ETFRF1, GRIPAP1, GSG1L2, HSCB, PRL, RFC2, TCHP, TMEM181, VMA22
Column: Supplementary_Data.pdf-31-SYCE1

Paper: PMC11223007
